Gene lists read by software from the paper's tables and supplementary files (Rummagene). Names were converted to human gene symbols, whatever the organism studied; row order is not kept.

Genes (20): ANTKMT CCDC78 CDC42EP3 CIAO3 EPPIN FBXL16 GLRA1 HAGHL MEIS2 METRN MSLN PBX1 RAF1 RPUSD1 SPINT3 TTC32 WDR35 WFDC2 WFDC6 WFDC8
Column: btr218.nxml--Gene
Caption: that there may be a role for the PBX/MEIS system in this phenotype. See **Table 5**  Physical annotation of the top ten Hamilton-score resultsPBX1SNORA71MEIS2TTC32WDR35CDC42EP3SPINT3WFDC6SPINLW1WFDC8WFDC2TCL2NARFLHAGHLCCDC78C16orf24METRNFBXL16MSLNMPFLRPUSD1RAF1GLRA1FLJ16327

Paper: PMC3117340
